Gene lists read by software from the paper's tables and supplementary files (Rummagene). Names were converted to human gene symbols, whatever the organism studied; row order is not kept.

Genes (63): TAGLN GSN IGFBP5 CD55 ADIRF TPPP3 CDO1 MMP13 ASPN S100A4 AQP1 CRTAC1 DKK3 MT1G MGP CILP THBS4 SFRP1 CFD EGFL6 COXFA4L2 SPARCL1 CLU CRIP1 MT2A MT1X CXCL14 HLA-B ANXA1 RPS2 CXCL13 ADRA2A ACKR3 CHI3L2 TPM2 RARRES1 HLA-A IGF1 MMP1 PRG4 FMOD AMTN RPS4Y1 PRELP HTRA1 COL5A3 TNXB S100A10 CST3 ACTA2 PLA2G2A APOE TDO2 LBP COMP DEFB1 RGCC TNC CD9 PROCR TIMP3 CRLF1 IL7R
Column: 10020_2023_632_MOESM9_ESM.doc-0-Gene_symbol
Caption: number of 24 genes were upregulated and 45 were downregulated (Fig. 7a, Additional file **9**)  Additional file 9: Table S3. Differentially expressed genes in fibroblast

Paper: PMC10021980
